Paper: PMC5370233
Gene lists read by software from the paper's tables and supplementary files (Rummagene). Names were converted to human gene symbols, whatever the organism studied; row order is not kept.

Column: MGG3-5-157.nxml--Gene
Caption: specifically identify the role of NEMP genes in relation to migraine susceptibility. In total **1**  Discovery of NEMP genetic variants associated with migraine susceptibility in the Norfolk Island populationCSMD1PISDELOVL6CSMD3CSNK1G3SARDH
Genes (6): CSMD1, CSMD3, CSNK1G3, ELOVL6, PISD, SARDH

Column: MGG3-5-157-s001.csv--Unnamed_1
Caption: Table S1. NEMP_Gene_Annotation  Click here for additional data file
Genes (6): BCL2L2, GIMAP1, MOB4, PCDHAC2, PCDHGB4, SYNJ2BP-COX16
